Gene lists read by software from the paper's tables and supplementary files (Rummagene). Names were converted to human gene symbols, whatever the organism studied; row order is not kept.

Genes (44): AR, ARL15, BIK, BMP5, CASP3, CCHCR1, CNGB3, CTBP2, EEFSEC, EHBP1, FGF10, FOXP4, FREM1, FSHR, GGCX, GPRC6A, HERC2, HNF1B, IL16, IRX4, ITGA6, JAZF1, KLK15, KLK2, KLK3, LMTK2, LRATD2, MLPH, MSMB, MSR1, MYEOV, NCOA4, NSMCE2, NUDT11, PDLIM5, RFX6, SKIL, SLC22A3, SLC25A37, TET2, TNFSF10, TNRC6B, ZBTB38, ZNF652
Column: bmi-9-2014-039.nxml--GENE_SYMBOL
Caption: to be significantly (P < 0.05) differentially expressed between prostate cancer and control samples. **Table 1**  List of significantly differentially expressed genes containing SNPs with strong associations and SNPs replicated in multiple independent studiesBIKBMP5C2ORF43CASP3CNGB3CTBP2EEFSECEHBP1FGF10FOXP4FREM1GPRC6AHERC2HNF1BITGA6JAZF1KLK15KLK2KLK3LMTK2LOC729852MLPHMSMBMSR1NCOA4NKX3–1NSMCE2NUDT11PDLIM5RFX6SLC22A3SLC25A37TET2TNFSF10TNRC6BZBTB38ZNF652ARARL15CCHCR1FAM84BFSHRGGCXIL16IRX4MYEOVSKIL

Paper: PMC4085106
